Paper: PMC3849593
Gene lists read by software from the paper's tables and supplementary files (Rummagene). Names were converted to human gene symbols, whatever the organism studied; row order is not kept.

Column: 1687-4153-2013-13.nxml--Gene_names
Caption: our method to the GBM data, we then use the method discussed in Section **2**  Gene resultsCCND2CDK4CDK6RB1MDM2MDM4TP53PIK3C2BPIK3C2G
Genes (10): AKT1, AKT2, AKT3, FOXO1, FOXO3, PIK3CA, PIK3CB, PIK3CD, PIK3R1, PIK3R2

Column: 1687-4153-2013-13.nxml--Unnamed_1
Caption: our method to the GBM data, we then use the method discussed in Section **2**  Gene resultsCCND2CDK4CDK6RB1MDM2MDM4TP53PIK3C2BPIK3C2G
Genes (10): FOXO4, GAB1, IGF1R, IRS1, PDGFRA, PDGFRB, PDPK1, PIK3CG, PTEN, SRC

Column: 1687-4153-2013-13.nxml--Unnamed_2
Caption: our method to the GBM data, we then use the method discussed in Section **2**  Gene resultsCCND2CDK4CDK6RB1MDM2MDM4TP53PIK3C2BPIK3C2G
Genes (10): ARAF, EGFR, ERBB2, ERBB3, FGFR1, FGFR2, HRAS, KRAS, MET, NRAS

Column: 1687-4153-2013-13.nxml--Unnamed_3
Caption: our method to the GBM data, we then use the method discussed in Section **2**  Gene resultsCCND2CDK4CDK6RB1MDM2MDM4TP53PIK3C2BPIK3C2G
Genes (10): BRAF, CBL, CCND1, CDKN2A, CDKN2B, CDKN2C, GRB2, NF1, RAF1, SPRY2

Column: 1687-4153-2013-13.nxml--Unnamed_4
Caption: our method to the GBM data, we then use the method discussed in Section **2**  Gene resultsCCND2CDK4CDK6RB1MDM2MDM4TP53PIK3C2BPIK3C2G
Genes (9): CCND2, CDK4, CDK6, MDM2, MDM4, PIK3C2B, PIK3C2G, RB1, TP53
